Paper: PMC7666069
Gene lists read by software from the paper's tables and supplementary files (Rummagene). Names were converted to human gene symbols, whatever the organism studied; row order is not kept.

Column: v1.xml-Table_4-Unnamed_0
Genes (12): CYP17A1, CYP1A1, CYP1A2, CYP1B1, CYP2A6, CYP2B6, CYP2C19, CYP2C9, CYP2D6, CYP3A4, CYP3A5, CYP3A7
